Paper: PMC12756019
Gene lists read by software from the paper's tables and supplementary files (Rummagene). Names were converted to human gene symbols, whatever the organism studied; row order is not kept.

Column: mmc2.xlsx-Supplementary_table_1-Supplementary_table_1_Primers_for_the_detection_of_duck_host_factor_genes
Genes (11): STING1 DHX58 MAVS TRIM27 TRIM25 RIGI TRAF2 IL6 IL2 IRF7 IFIH1
